Paper: PMC12056602
Gene lists read by software from the paper's tables and supplementary files (Rummagene). Names were converted to human gene symbols, whatever the organism studied; row order is not kept.

Column: HEM3-9-e70132-s001.docx-2-TruSight_Myeloid_Sequencing_Panel
Genes (11): ABL1, ASXL1, ATRX, BCOR, BCORL1, BRAF, CALR, CBL, CBLB, CBLC, CDKN2A

Column: HEM3-9-e70132-s001.docx-2-TruSight_Myeloid_Sequencing_Panel_1
Genes (10): CEBPA, CSF3R, CUX1, DNMT3A, EZH2, FBXW7, FLT3, GATA1, GATA2, GNAS

Column: HEM3-9-e70132-s001.docx-2-TruSight_Myeloid_Sequencing_Panel_2
Genes (11): HRAS, IDH1, IDH2, IKZF1, JAK2, JAK3, KDM6A, KIT, KMT2A, KRAS, MPL

Column: HEM3-9-e70132-s001.docx-2-TruSight_Myeloid_Sequencing_Panel_3
Genes (11): MYD88, NOTCH1, NPM1, NRAS, PDGFRA, PHF6, PTEN, PTPN11, RAD21, RUNX1, SETBP1

Column: HEM3-9-e70132-s001.docx-2-TruSight_Myeloid_Sequencing_Panel_4
Genes (10): SF3B1, SMC1A, SMC3, SRSF2, STAG2, TET2, TP53, U2AF1, WT1, ZRSR2

Column: HEM3-9-e70132-s001.docx-3-Variable
Genes (11): ASXL1, CEBPA, GATA2, KIT, PHF6, RUNX1, SF3B1, SRSF2, TET2, TP53, U2AF1

Column: HEM3-9-e70132-s001.docx-4-Variable
Genes (13): ASXL1, CEBPA, DNMT3A, GATA2, IDH2, KRAS, NPM1, NRAS, RUNX1, STAG2, TP53, U2AF1, WT1
